Paper: PMC6778634
Gene lists read by software from the paper's tables and supplementary files (Rummagene). Names were converted to human gene symbols, whatever the organism studied; row order is not kept.

Column: CAS-110-3157-s005.xls-Sheet1-Table_S3_Primers_used_in_qRT-PCR
Caption: was carried out using Bestar SybrGreen qPCR Mastermix (DBI) with primers indicated in Table **S3**  Click here for additional data file
Genes (6): ITGAV, SPP1, ITGB3, PTK2B, IBSP, KCNK2
